Paper: PMC7500805
Gene lists read by software from the paper's tables and supplementary files (Rummagene). Names were converted to human gene symbols, whatever the organism studied; row order is not kept.

Column: NIHMS980546-supplement-1.docx-2-Gene_ID
Caption: illnesses, or the need for ventilator support near death were excluded. (Additional details in **supplemental data**)
Genes (30): NCDN, SHANK3, RGS4, GRM5, MAPK3, PLCB1, HTR2C, HOMER2, PRKCA, MTOR, HTR2A, AKT1, SRC, PLCB3, TAMALIN, HOMER1, TAC1, CDK5R1, P2RY1, CCK, GNAQ, GLP2R, CDK5, DLG4, PIK3CA, NOS1, PLCB4, FRMPD4, PTK2B, GRIN1

Column: NIHMS980546-supplement-1.docx-2-Gene_Name
Caption: illnesses, or the need for ventilator support near death were excluded. (Additional details in **supplemental data**)
Genes (28): GRIN1, RGS4, TAC1, PTK2B, PLCB1, HTR2C, DLG4, PIK3CA, AKT1, GRIN2B, MTOR, PRKCA, CDK5, HOMER1, PLCB4, HTR2A, CCK, GNAQ, P2RY1, TAMALIN, FRMPD4, SHANK3, SRC, GRM5, PLCB3, NCDN, HOMER2, NOS1

Column: NIHMS980546-supplement-1.docx-3-Gene
Caption: illnesses, or the need for ventilator support near death were excluded. (Additional details in **supplemental data**)
Genes (19): HTR2A, KNG1, APP, SRC, AKT1, PLCB1, CCK, PRKCA, MTOR, NOS1, RGS4, TAMALIN, GNAQ, GRIN2B, PLCB4, GRIN1, HOMER1, GRM5, DLG4
